Paper: PMC3969265
Source: Rummagene, which extracts columns of genes from supplementary tables. Genes are given as human symbols even where the study used another organism, and not in the table's order.

Column: v1.xml-Table_1-Region
Genes (18): HLA-DRB1, EXOC2, UGT1A1, LDLR, TCF7L2, SLC2A9, TCF4, CELSR2, FOXE1, MROH2A, HFE, APOB, ZPR1, ABCG2, CFH, TSBP1, APOA5, H2BC11
